Paper: PMC5896562 (part 20 of 67)
Gene lists read by software from the paper's tables and supplementary files (Rummagene). Names were converted to human gene symbols, whatever the organism studied; row order is not kept.

Column: NIHMS882515-supplement-Supp_Table_4.xlsx-GSEA_Genesets_Analyzed-SLC25A1
Caption: to annotate differentially enriched biological pathways (Fig. 2b, c, Extended Data Fig. 4, and **Supplementary Table 4a–f**)
Genes (1606): AADAT, ABCB7, ABCC5, ABCF1, ABHD5, ABHD6, ABR, ACAT1, ACKR3, ACLY, ACO1, ACOX1, ACSL1, ACTB, ACTL6A, ACVR2B, ACYP2, ADAM12, ADAM19, ADAMTS12, ADARB2, ADAT1, ADD2, ADD3, ADGRV1, ADK, ADM, ADORA2B, ADSS2, AEN, AFAP1L2, AFF4, AFG2B, AFG3L2, AGAP1, AGFG1, AGL, AGPAT2, AGPS, AGRN, AHNAK, AIFM2, AK1, AKT1, ALCAM, ALDH4A1, ALDH9A1, ALDOA, ALG6, ALMS1, ALOX15, AMIGO1, ANAPC10, ANAPC11, ANAPC13, ANAPC16, ANAPC2, ANGPT1, ANGPTL4, ANKLE2, ANKRD13D, ANKRD39, ANLN, ANXA1, ANXA13, AP2A1, AP2A2, AP2M1, AP2S1, APBB1, APBB2, APC, APLP2, APOBEC3B, APOBEC3C, APOC1, APOC2, APOL2, APOM, AR, ARAP2, ARC, ARF4, ARFGEF1, ARFIP1, ARHGAP10, ARHGAP21, ARHGAP27, ARHGAP4, ARHGDIB, ARHGEF1, ARHGEF10, ARHGEF10L, ARHGEF12, ARHGEF6, ARHGEF9, ARID5B, ARIH2, ARL8B, ARMC6, ARMCX5, ARPC4, ARRB1, ARSB, ASL, ASS1, ATF3, ATF5, ATF6, ATF6B, ATM, ATP11A, ATP11B, ATP13A3, ATP2A2, ATP2A3, ATP2B1, ATP5F1A, ATP5F1E, ATP6V0A2, ATP6V0C, ATP6V0E1, ATP6V1A, ATP6V1C1, ATP6V1D, ATP7B, ATR, ATRAID, ATRX, AURKA, AVEN, B3GALNT1, B4GALNT1, B4GALT1, B4GALT6, BAG1, BARD1, BAZ1A, BCAN, BCAR1, BCAS2, BCCIP, BCKDK, BCL10, BCL2, BCL2L1, BCL6, BET1L, BHLHA15, BHLHE40, BIK, BIRC3, BIRC5, BIRC7, BLMH, BLVRA, BMF, BMI1, BMP2, BMP2K, BMP8A, BNIP3, BPTF, BRCA1, BRCA2, BTG2, BUB1, BUB1B, C16orf46, C1QTNF6, C1orf159, C20orf96, C5, C5orf34, C6orf62, CACYBP, CAD, CALM3, CALU, CAMLG, CANX, CAP1, CAP2, CAPN7, CAPZA2, CAPZB, CARNS1, CARS1, CASP3, CASP4, CASP8, CASP9, CAT, CAV2, CAVIN1, CBL, CBLB, CBX5, CBX6, CCDC163, CCDC34, CCNA2, CCNB1, CCNB1IP1, CCNB2, CCND1, CCNE2, CCNG1, CCNK, CCNT2, CCS, CCSER2, CCT6B, CCT8, CD276, CD55, CD72, CD81, CD82, CD83, CD9, CDC23, CDC25A, CDC25C, CDC27, CDC34, CDC37, CDC40, CDC42BPB, CDC42EP4, CDC42EP5, CDC45, CDC6, CDCA3, CDCA8, CDH1, CDK1, CDK11B, CDK17, CDK3, CDK5RAP2, CDK6, CDKN1B, CDKN2AIP, CDKN3, CDT1, CEBPG, CENPN, CENPV, CEP41, CEP68, CEP70, CERS1, CERS6, CETN3, CHAF1A, CHAF1B, CHD4, CHD8, CHEK1, CHIC2, CHKA, CHPF2, CHRNB1, CIAO2B, CIB2, CISH, CKAP2, CKLF, CLCN4, CLDN15, CLDN7, CLIC4, CLIP4, CLN5, CLPB, CLTB, CNBP, CNN2, CNOT8, CNOT9, CNPY2, COA6, COASY, COL11A1, COL18A1, COL2A1, COL3A1, COL4A6, COL5A2, COL6A1, COPA, COTL1, COX6B1, COX7A2, COX7B, COX8A, COXFA4, CPAP, CPEB4, CPED1, CPPED1, CPT1A, CRABP1, CRABP2, CREB1, CREBBP, CREBRF, CRIP2, CRK, CRKL, CRYZ, CSDE1, CSGALNACT2, CSTF3, CTBP1, CTBP2, CTH, CTHRC1, CTR9, CTRL, CTSF, CUL1, CUL4A, CUL4B, CXADR, CXCL16, CXCR4, CYB5B, CYB5R1, CYB5R5, CYBRD1, CYCS, CYP51A1, CYTL1, DAAM1, DAB2, DACH1, DAD1, DAG1, DAPK3, DARS1, DAXX, DBF4, DBN1, DBT, DCAF12, DCC, DCHS1, DCK, DCP2, DCUN1D1, DCUN1D3, DCX, DDAH1, DDIT3, DDT, DENND3, DENND5A, DEPDC1B, DGAT2, DGCR6, DGKA, DGLUCY, DHX15, DHX33, DHX9, DKK3, DLC1, DLG1, DLG5, DLGAP5, DLX1, DMC1, DMD, DMPK, DMXL1, DNA2, DNAJB2, DNAJB9, DNAJC21, DNAJC22, DNAJC9, DNM3, DNMT1, DNPH1, DOCK4, DOK1, DPY19L1, DPYSL5, DR1, DTL, DUSP10, DUSP16, DUSP2, DUSP3, DUSP5, DUSP6, DUSP7, DUT, DYNC1I1, DYNLL1, DYRK3, E2F2, E2F3, E2F4, EBP, ECI1, ECM1, EEF2, EEPD1, EFNA1, EFTUD2, EGLN2, EHMT1, EID1, EIF2AK2, EIF3B, EIF3C, EIF4EBP1, EIF4G1, EIF4G2, EIF5, ELAVL1, ELF2, ELK3, ELOA, ELOVL5, ELOVL7, EMC2, EMP1, EMP2, EMP3, ENC1, ENO2, ENPP2, ENPP4, EPB41L1, EPHA7, EPHX2, EPS15, EPS8, ERCC3, ERGIC1, ERH, ERN1, ERO1A, ERO1B, ESD, ETFBKMT, ETNK1, ETS2, EVI5, EXO1, EZH2, F11R, FABP5, FADS1, FADS2, FAM171B, FAM178B, FAP, FASN, FBN1, FBP1, FBXL15, FBXO36, FBXO46, FBXW10B, FBXW11, FBXW2, FBXW8, FDFT1, FDX1, FECH, FEZ2, FGF13, FGF2, FGFR1, FGFR2, FGL2, FHL1, FIBP, FKBP11, FKBP1A, FLAD1, FN1, FOS, FOSL1, FOXN3, FOXP4, FPGS, FRAT2, FST, FTL, FTO, FURIN, FUT9, FXN, FXYD3, FZD2, FZD3, G2E3, GAA, GAB1, GABBR1, GABPA, GADD45A, GADD45G, GALK1, GALNT7, GAPDH, GAS1, GAS2, GAS6, GCAT, GCH1, GCLM, GCNT1, GCSH, GDI2, GDPD5, GEM, GET1, GFER, GFUS, GJC1, GLA, GLI3, GLUD1, GLUL, GMFB, GMPR, GNAQ, GNE, GNG4, GNL3L, GNPDA1, GNPDA2, GNPTG, GNS, GOLGA1, GOPC, GOSR1, GOSR2, GOT1, GPC3, GPI, GPR157, GPR160, GPR176, GPR75, GPX3, GRHL1, GRIK2, GRIK3, GRK2, GRK6, GRN, GSPT1, GSPT2, GSTA4, GSTM2, GSTO1, GTF2A2, GTF2F1, GTF2H2, GTF3A, GTF3C1, GTF3C4, GUCY1B1, GXYLT2, H1-0, H2AC7, H2AX, H2BC15, H3C10, H3C3, H3C4, H3C7, H4C3, H4C5, H4C8, HAT1, HAUS1, HBS1L, HCCS, HDAC1, HDAC11, HDAC4, HDAC8, HDAC9, HERC4, HES1, HEXB, HEXIM1, HEY1, HFE, HGS, HIF1A, HIP1R, HIPK2, HJURP, HLA-B, HLA-DPB1, HMGB2, HMGB3, HMGCS1, HMMR, HNRNPF, HNRNPH1, HNRNPK, HNRNPL, HOXD10, HPCAL1, HPS4, HPSE, HSBP1, HSP90B1, HSPA13, HSPA14, HSPA1B, HSPA4, HSPA5, HSPB1, HSPD1, HYOU1, ICAM1, ICAM2, ID2, ID3, IDH2, IER2, IER5, IFFO2, IFI16, IFI6, IFIT1, IFIT2, IFIT3, IFNAR1, IFNAR2, IFNGR1, IFT25, IGF1R, IGF2BP3, IGF2R, IGFBP5, IGFBP7, IKBKE, IL12A, IL12RB2, IL17RB, IL1RAP, ILF3, IMMT, ING4, INPP1, INPPL1, INSIG1, IP6K2, IRF1, IRF2, IRS1, IRS2, IRX5, ISG20, ISOC1, ITGA7, ITGB3, ITIH6, ITM2B, ITM2C, ITPA, ITPR3, ITPRID2, JAK1, JAK2, JMJD1C, JRK, JTB, JUN, KALRN, KANK2, KARS1, KCNC4, KCNH2, KCNJ10, KCNN2, KCTD1, KDM1A, KDM3A, KDM8, KHK, KHNYN, KIAA1217, KIF11, KIF15, KIF1B, KIF20A, KIF20B, KIF23, KIF24, KIF2C, KIF3B, KIF3C, KIF4A, KIFAP3, KIFC1, KIFC3, KLF10, KLF12, KLF4, KLF5, KLF7, KLHDC8B, KLHL26, KMO, KRAS, KRTCAP2, LAMB1, LAMC1, LAPTM5, LARGE1, LASP1, LCAT, LCP1, LDHA, LDLRAD4, LEF1, LEPR, LGALS1, LGALS3, LGALSL, LGMN, LITAF, LMAN2, LMO7, LNPEP, LOX, LPAR1, LPCAT4, LRCH4, LRFN4, LRP2, LRRC41, LRRFIP1, LRRK2, LSS, LTO1, LUC7L3, LY6E, LYPD3, LYRM1, LYRM7, LYRM9, M6PR, MACF1, MAD1L1, MAD2L1, MAD2L1BP, MAF, MAFG, MAGED1, MAGED2, MALT1, MAML2, MAN2B1, MANF, MAOA, MAP2, MAP2K1, MAP2K2, MAP2K3, MAP2K4, MAP2K5, MAP2K6, MAP2K7, MAP3K6, MAP3K8, MAPK1, MAPK11, MAPK14, MAPK3, MAPK8, MAPK8IP3, MAPK9, MAPKAPK2, MAPT, MARCKS, MARVELD1, MATN1, MAVS, MBNL1, MCCC1, MCM2, MCM5, MCPH1, MCTS1, MDFI, MDH2, MDM2, MEAK7, MED13L, MED6, MED9, MEF2C, MEF2D, MEGF8, MEGF9, MELK, MET, MEX3B, MFSD6, MGAT4A, MGLL, MGP, MGST1, MGST2, MGST3, MIA2, MICB, MIF, MKI67, MKRN1, MLEC, MLH1, MLLT3, MLST8, MLX, MLYCD, MMP14, MMP15, MMP2, MNAT1, MOB1A, MOB3A, MOCS2, MOGS, MOV10, MPDU1, MPDZ, MPG, MPP3, MPPED2, MRPL19, MRPL3, MRPL35, MRPL37, MRPS18A, MRPS21, MRPS6, MSH2, MSH5, MSH6, MSL1, MSMO1, MSRA, MST1, MT1X, MT2A, MTA3, MTCL1, MTERF1, MTG1, MTHFD2, MTIF2, MTIF3, MTMR10, MTMR3, MTMR7, MTR, MTSS2, MTX2, MUTYH, MX1, MXD1, MYB, MYD88, MYO5C, MYO6, MZF1, NAA10, NAA25, NAA30, NAAA, NACC2, NAE1, NAP1L1, NAP1L3, NARS1, NAT1, NBPF1, NCDN, NCK2, NCOA7, NCOR1, NCOR2, NCSTN, NDC80, NDN, NDUFA1, NDUFA12, NDUFA13, NDUFAF4, NDUFB3, NDUFB6, NDUFC1, NDUFS2, NDUFS4, NDUFS6, NDUFS7, NDUFV1, NEDD1, NEDD4, NEDD4L, NEDD8, NEK2, NEK4, NELFE, NEMF, NES, NET1, NF2, NFAT5, NFATC2, NFE2L2, NFIA, NFIL3, NFIX, NFKB1, NFKB2, NFKBIB, NFU1, NFX1, NFYA, NFYC, NHLRC3, NID2, NIM1K, NKAIN1, NKIRAS2, NKRF, NKX3-1, NLGN1, NLK, NLRX1, NOAZFP, NOD1, NOLC1, NOP56, NOTCH1, NOTCH2, NPAT, NPHP3, NPM1, NPR3, NPRL2, NPRL3, NQO1, NR0B1, NR1D2, NR2F1, NR4A1, NR4A3, NRBP1, NRCAM, NRDE2, NRP1, NRP2, NSA2, NT5C2, NT5E, NTHL1, NUCB2, NUDT16L1, NUDT4, NUFIP1, NUP153, NUP210, NUP43, NUP50, NUP88, NUP93, NUSAP1, NUTF2, OGDHL, OGG1, OMA1, OPLAH, OR2B6, ORC1, OSBPL6, OSMR, OTULINL, P2RX4, P2RX5, P4HA2, P4HB, PABPC1, PAFAH2, PAGR1, PAICS, PAIP2, PALLD, PAM, PAPSS1, PARD3, PARD6A, PARN, PARP2, PATJ, PBK, PBX1, PCDH7, PCDH9, PCGF2, PCGF3, PCGF5, PCK2, PCNA, PCNP, PCOLCE, PDGFA, PDGFD, PDGFRA, PDIA2, PDK1, PDK4, PDLIM7, PDP1, PDPK1, PDPN, PDSS1, PDZRN3, PEA15, PEX14, PEX26, PFKFB3, PGAM1, PGAP2, PGD, PGK1, PGM1, PGS1, PHACTR1, PHB1, PHF2, PHLDA1, PHTF2, PHYH, PI4K2A, PIDD1, PIGA, PIGP, PIGZ, PIK3CA, PIK3CB, PIK3R1, PIK3R2, PIK3R3, PIM1, PIM3, PIMREG, PITPNA, PKD2, PKM, PKN2, PKP4, PLA2G12A, PLAGL2, PLAT, PLBD1, PLCG1, PLD1, PLEKHA5, PLK1, PLK2, PLOD2, PLOD3, PLP2, PLPP1, PLPP3, PLS1, PLXNA3, PLXND1, PNP, POLB, POLD1, POLD2, POLG2, POLR2B, POLR2D, POLR2E, POLR2H, POLR2K, POMGNT1, POMP, POP1, POR, POU2F1, PPARD, PPIA, PPIB, PPIG, PPM1E, PPME1, PPOX, PPP1CA, PPP1CB, PPP1R2, PPP2CA, PPP2CB, PPP2R1A, PPP2R3A, PPP2R5D, PPP2R5E, PPP5C, PPT1, PRC1, PRIM1, PRKACB, PRKAR1A, PRKAR1B, PRKAR2A, PRKCD, PRKCSH, PRKD3, PROS1, PRPF19, PRPF38A, PRSS23, PSD3, PSIP1, PSMA3, PSMA5, PSMB10, PSMB2, PSMB3, PSMB6, PSMB8, PSMB9, PSMC1, PSMC2, PSMC3, PSMC5, PSMD1, PSMD11, PSMD13, PSMD6, PSMD7, PSMD8, PSME1, PTK2B, PTK7, PTMS, PTP4A3, PTPN11, PTPN12, PTPRCAP, PTPRF, PTPRJ, PTRHD1, PTTG1, PUM2, PXMP2, PYGM, PYGO1, QDPR, QPRT, QSOX1, RAB14, RAB28, RAB3D, RAB6A, RAB6C, RAC1, RAD51, RAD51C, RAE1, RAP1A, RASAL1, RASGRP1, RB1, RBM15, RBM28, RBM39, RBMS1, RBMS3, RBPMS, RCC2, RDX, RECK, REL, RELA, RELB, RELCH, RERG, RETREG1, REV3L, RFC2, RFC3, RFWD3, RFX3, RGS2, RGS3, RHOA, RHOB, RIC8A, RIF1, RMI2, RNASEH2B, RND1, RNF135, RNF138, RNF14, RNF149, RNF19A, RNF19B, RPL10, RPL12, RPL13, RPL19, RPL27, RPL27A, RPL3, RPL31, RPL34, RPL35A, RPL36, RPL37A, RPL5, RPL6, RPL7A, RPLP1, RPP30, RPP40, RPS14, RPS16, RPS23, RPS27, RPS27A, RPS3A, RPS6, RPS6KA1, RPS6KB1, RPS6KB2, RPS6KC1, RPS7, RRAGD, RRAS2, RRM1, RRM2, RRS1, RSKR, RSL1D1, RSU1, RTCA, RTP4, RUVBL2, RYBP, S100A10, S100A13, S100A4, S100A6, S100B, S100PBP, SACS, SAFB2, SAMHD1, SAP18, SAP30, SAT1, SATB1, SCAP, SCAPER, SCD, SCML1, SCN1B, SCN4B, SCUBE2, SDCBP2, SDCCAG8, SDF4, SDHD, SEC13, SEC31A, SEC61A2, SELENOT, SELENOW, SEMA3E, SEMA6A, SERPINA3, SF3A2, SFSWAP, SGK1, SGO2, SGPL1, SH2B2, SH3BP4, SIK3, SIPA1L1, SIRT2, SIVA1, SKP1, SLC16A1, SLC16A3, SLC17A5, SLC1A1, SLC1A4, SLC20A1, SLC23A2, SLC25A15, SLC25A17, SLC25A27, SLC25A37, SLC26A2, SLC26A4, SLC27A2, SLC27A3, SLC29A1, SLC29A2, SLC2A3, SLC2A8, SLC30A1, SLC33A1, SLC35B1, SLC39A8, SLC45A3, SLC66A3, SLC7A11, SLC7A2, SLIT2, SLPI, SMAD1, SMAD2, SMAD3, SMAD4, SMARCAD1, SMARCC1, SMARCC2, SMC4, SMG6, SMPD1, SMPDL3A, SMURF2, SNAP25, SNRNP25, SNRNP40, SNRPB2, SNTB2, SNX10, SNX17, SOCS3, SORL1, SOS2, SOX13, SOX4, SPAG4, SPAG8, SPARC, SPATA33, SPC24, SPCS1, SPECC1, SPHK1, SPINT1, SPTBN1, SRF, SRGN, SRI, SRM, SRP9, SRPRA, SRRT, SRSF1, SSB, SSBP1, SSR2, SSX2IP, ST3GAL2, STARD7, STEAP1, STK10, STK11IP, STK17A, STK17B, STK32C, STOML2, STRADA, STRIP1, SUPT16H, SWAP70, SYCE2, SYNJ1, SYT11, SYTL4, TAB1, TACC3, TAF13, TAF1A, TAF5, TAF9, TAF9B, TAGLN, TALDO1, TAMM41, TANGO6, TAOK3, TAP2, TARBP2, TAX1BP1, TAX1BP3, TBC1D15, TBC1D8B, TBCB, TBKBP1, TBPL1, TCF3, TCF4, TCF7, TCF7L2, TCOF1, TEAD4, TENT4A, TEPSIN, TERF2, TFAP2A, TFDP1, TFPI2, TFR2, TGFB2, TGFB3, TGFBR1, TGFBR2, TGFBRAP1, THBS2, TIAM1, TIMM10, TIMMDC1, TIMP1, TIMP3, TINF2, TIPARP, TIPIN, TJP2, TKFC, TLE5, TMED10, TMED3, TMED5, TMEM100, TMEM181, TMEM187, TMEM268, TMEM45A, TMSB4X, TMT1A, TMTC3, TNC, TNFAIP8, TNFRSF10B, TNFRSF1A, TNFSF10, TNIP2, TNK2, TNKS, TOMM20, TONSL, TOR1AIP2, TP53, TPI1, TPP1, TPR, TPT1, TPX2, TRADD, TRAF3IP2, TRAF4, TRAF5, TRAT1, TREX1, TRIB1, TRIB2, TRIM21, TRIM25, TRIM52, TRIM7, TRIM8, TRIP6, TRPM3, TRUB1, TSACC, TSC1, TSC22D1, TSC22D2, TSPAN12, TSPAN14, TSPAN17, TSPO, TST, TTC23, TTC3, TTF2, TTK, TUBA1A, TUBA1C, TUBB2A, TUBGCP4, TUBGCP5, TULP4, TXN, TXNDC5, TXNIP, TYMS, UAP1, UBA1, UBA2, UBA52, UBAP2L, UBD, UBE2C, UBE2E1, UBE2E2, UBE2G1, UBE2I, UBE2L3, UBE2N, UBE2O, UBE2V1, UBE2V2, UBLCP1, UBP1, UBXN7, UCHL3, UCHL5, UCP2, UGCG, UHMK1, UPF3A, USP22, USP33, USP39, USP7, UTP4, VAMP3, VAMP8, VAPB, VARS1, VCAN, VCL, VDAC2, VEGFB, VEZF1, VIM, VPS72, VWA8, WASF1, WASF2, WASHC5, WBP2, WBP4, WDHD1, WDR1, WDR36, WDR62, WFS1, WIPI1, WSCD1, WWTR1, XBP1, XPA, XPO7, XPOT, XPR1, YBX3, YEATS4, YWHAG, YY1, ZBTB18, ZBTB43, ZEB1, ZFP36L1, ZFP36L2, ZFYVE21, ZKSCAN1, ZMAT1, ZMAT3, ZNF165, ZNF177, ZNF207, ZNF211, ZNF217, ZNF23, ZNF250, ZNF367, ZNF395, ZNF443, ZNF516, ZNF518A, ZNF521, ZNF549, ZNF570, ZNF600, ZNF622, ZNRF1

Column: NIHMS882515-supplement-Supp_Table_4.xlsx-GSEA_Genesets_Analyzed-SLC25A19
Caption: to annotate differentially enriched biological pathways (Fig. 2b, c, Extended Data Fig. 4, and **Supplementary Table 4a–f**)
Genes (1550): AAK1, AASDHPPT, AASS, ABAT, ABCA3, ABCB7, ABCC4, ABCF1, ABHD2, ABHD5, ABL1, ABTB2, ACACA, ACADM, ACO2, ACOT8, ACSL4, ACTB, ACTG1, ACTG2, ACTR3, ACVR2A, ADA, ADAM11, ADAM17, ADAMTS1, ADGRV1, ADM, ADO, ADSL, AFAP1L1, AGPAT1, AGRN, AHCY, AHR, AIFM1, AIG1, AK4, AKAP12, AKAP5, AKT1, ALDH2, ALDH3B1, ALDH4A1, ALOX15, ALX3, AMFR, AMIGO2, AMPD3, ANAPC1, ANAPC11, ANAPC4, ANG, ANGPTL4, ANKH, ANKHD1, ANKMY2, ANLN, ANXA2, AOPEP, AP1AR, AP1G1, AP2B1, AP4S1, APBB1, APBB2, APH1B, APOBEC3B, APOBEC3D, APOE, APOL2, APP, AR, ARAF, ARF1, ARF4, ARFGEF1, ARHGAP1, ARHGAP15, ARHGAP35, ARHGDIA, ARHGEF10L, ARHGEF11, ARHGEF18, ARID3B, ARID5B, ARNT, ARPC2, ARPC5L, ARPP19, ARRDC2, ARSI, ASB11, ASNS, ASPSCR1, ASRGL1, ASS1, ATF4, ATF6, ATIC, ATP11A, ATP1B1, ATP1B2, ATP2A2, ATP2B1, ATP5MC2, ATP6AP2, ATP6V0B, ATP6V0E1, ATP6V1A, ATP7B, ATR, ATRNL1, AURKA, AURKB, AUTS2, B3GAT3, B3GNT7, B4GALT5, BAG1, BAG3, BAZ2B, BBOF1, BCAT2, BCKDHA, BCKDK, BCL10, BCL6, BCLAF1, BCOR, BEST1, BET1, BEX3, BIN1, BIRC2, BIRC3, BIRC5, BLM, BMP6, BNIP3, BNIP3L, BRCA1, BRCA2, BRD2, BRD4, BRSK1, BSG, BTG1, BTG2, BUB1, BUB1B, C11orf24, C12orf57, C17orf58, C1orf216, C2, CADM1, CALD1, CALM3, CAMK2G, CAMKK1, CAND2, CANX, CAPN3, CAPN5, CAPRIN2, CAPZA1, CAPZB, CARHSP1, CASD1, CASP10, CASP3, CASP4, CASP7, CASP9, CAT, CBFB, CBLB, CBS, CBX3, CBX6, CBX8, CCDC102A, CCDC106, CCDC127, CCDC47, CCDC88A, CCDC92, CCL18, CCN2, CCNA2, CCNB1IP1, CCNB2, CCND1, CCNF, CCNG2, CCNI, CCNL1, CCNT1, CCP110, CCT2, CCT6A, CCT8, CD164, CD2BP2, CD47, CDC20, CDC25B, CDC37, CDC37L1, CDC42, CDC42BPA, CDC42BPB, CDC6, CDC7, CDH1, CDH13, CDH2, CDK17, CDK18, CDK20, CDK2AP2, CDK4, CDK5R1, CDK6, CDK8, CDKAL1, CDKN1A, CDKN1B, CDKN1C, CDKN2A, CDKN2B, CDKN2C, CDYL, CEBPG, CENPF, CENPU, CEP250, CERK, CERS5, CERS6, CFLAR, CHAF1A, CHCHD4, CHD4, CHD8, CHEK1, CHLSN, CHST11, CIAO3, CIB1, CITED1, CKB, CKMT2, CKS1B, CLASP1, CLASP2, CLIC1, CLN3, CLN6, CLP1, CLSTN1, CNOT10, CNOT11, CNOT9, COG7, COL18A1, COL2A1, COL3A1, COL4A5, COL5A2, COL6A1, COPA, COPB1, COPS5, COX11, COX15, COX17, COX5A, COX7A2L, COX7C, CPE, CPT1A, CRABP2, CRACD, CREBBP, CREG1, CRLF3, CRY2, CRYAB, CSE1L, CSF1, CSGALNACT2, CTBP2, CTC1, CTDNEP1, CTDSPL, CTHRC1, CTNND1, CTSD, CTTNBP2NL, CWF19L2, CX3CL1, CXCL16, CXCR4, CXXC4, CXXC5, CYB561D1, CYP27B1, CYP2J2, CYRIA, CYTH1, CYTH3, DAB2, DAP, DAP3, DAXX, DAZAP2, DBF4, DBN1, DCAF7, DCC, DCK, DCP2, DCX, DDIT3, DDOST, DDR1, DDX17, DDX21, DDX39B, DDX3X, DDX56, DDX6, DECR1, DEDD, DEGS1, DENND1C, DENND2D, DENR, DERL2, DHCR24, DHRS12, DHRS2, DHX38, DIABLO, DIPK1A, DNAH9, DNAJB1, DNAJB6, DNAJC15, DNER, DOCK4, DOK1, DONSON, DPH3, DRAM1, DRAP1, DRG2, DSE, DST, DUSP14, DUSP2, DUSP22, DUSP3, DUSP6, DUSP7, DVL1, DXO, DYRK1A, DYRK2, DYSF, E2F1, E2F5, ECE2, ECM1, ECPAS, EDRF1, EEF1B2, EEF1D, EEF1G, EFEMP2, EFHC1, EGR1, EGR2, EIF2AK3, EIF2S1, EIF3C, EIF3D, EIF3K, EIF4A1, ELMO3, ELMOD2, ELOVL5, ELP3, ELP5, EML6, ENC1, ENDOG, ENO1, ENPP1, ENPP2, ENPP4, ENTREP3, EPB41, EPB41L5, EPHA2, EPHA3, EPHB2, EPHX1, EPM2A, EPS15, EPS15L1, ERBB2, ERBB3, ERCC2, ERCC3, ERCC6, ERCC8, ERN1, ERP29, ERP44, ESD, ESPL1, ETFB, EXPH5, EXTL2, EYA3, EZH2, F11R, FABP5, FADS1, FAM111B, FAM120A, FAM199X, FAM3A, FAM3C, FAM76B, FAM91A1, FAR2, FARS2, FARSA, FASN, FBN1, FBXO5, FBXO6, FBXO7, FBXO8, FBXW11, FCGRT, FDPS, FERMT1, FERMT2, FEZ1, FGD3, FGD4, FGF11, FGF2, FGFR1, FGFR3, FHIT, FHL2, FIBP, FIP1L1, FKBP1A, FKBP5, FKBP8, FN1, FOS, FOSL1, FOSL2, FOXC1, FOXJ3, FOXO4, FRMD4A, FSCN1, FST, FURIN, FUT4, FXR1, FXYD6, FYN, FZD1, FZR1, G2E3, G3BP2, GABARAPL2, GAD1, GADD45A, GALM, GALNT11, GAN, GAS1, GAS2L3, GAS7, GATD3, GBF1, GCAT, GCC2, GCH1, GDI2, GGA2, GGA3, GGT1, GHITM, GID4, GJA1, GJA3, GJB2, GK, GLB1, GLCCI1, GLDC, GLI3, GLMN, GLRX2, GLS, GLTP, GM2A, GMFG, GNA13, GNAL, GNAO1, GNAQ, GNAS, GNB1, GNB4, GNB5, GNG5, GNPTAB, GNPTG, GNS, GOLPH3L, GPALPP1, GPC1, GPLD1, GPNMB, GPR155, GPX4, GRAMD2B, GRB10, GRB2, GRIA3, GRIK3, GRIN2B, GRTP1, GSDMB, GSK3A, GSK3B, GSN, GSTO1, GSTZ1, GTF2A2, GTF2F2, GTF2H1, GTF2H5, GTF2IRD1, GTF3C2, GUCY1B1, GYG1, H1-0, H1-10, H2AX, H2AZ1, H2BC11, H3C10, H3C13, H3C3, H3C6, H4C1, H4C13, H4C16, H4C2, H4C8, HADHA, HBS1L, HDAC11, HDAC3, HDAC4, HDAC7, HECW1, HEXIM2, HEY2, HEYL, HGS, HIBADH, HIP1, HLA-A, HLTF, HMBS, HMG20B, HMGA1, HMGCS1, HNRNPC, HNRNPD, HNRNPH1, HOXD4, HPRT1, HPS1, HPS4, HSD17B4, HSP90AA1, HSP90AB1, HSPA12A, HSPA4, HSPA8, HSPD1, HTRA1, IAH1, ICAM3, ID2, ID3, ID4, IDH2, IDI1, IER2, IER5, IFI16, IFI35, IFI6, IFIT5, IFITM1, IFITM2, IFNAR2, IFNGR2, IGBP1, IGF2R, IGFBP5, IK, IKBKB, IL10RB, IL11RA, IL12A, IL17RB, IL1RAP, IL20RA, IL20RB, IL7R, IMPA1, IMPA2, INSIG1, INSR, IQGAP1, IQSEC2, IRF2, IRF2BPL, IRF7, IRF9, ISG15, ITCH, ITGA1, ITGA2, ITGAE, ITGB3BP, ITGB8, ITM2B, JAG2, JAGN1, JAK1, JAK2, JARID2, JPT1, JUN, JUNB, JUP, KAT2A, KAT7, KATNA1, KAZALD1, KCNIP2, KCNK1, KCNK2, KCTD12, KCTD7, KDELR1, KDELR2, KDELR3, KDM4B, KIAA0930, KIF11, KIF13A, KIF20A, KIF21B, KIF23, KIF5A, KIFC1, KITLG, KLF11, KLF4, KLF7, KLF9, KLHL27, KLK6, KMT2A, KNL1, KNOP1, KPNA2, KRAS, L3HYPDH, LAGE3, LAMA1, LAMA2, LAMA4, LAPTM4B, LAPTM5, LAS1L, LATS1, LAYN, LCP1, LDAF1, LDHA, LDLR, LDLRAD4, LGALS3, LGALS8, LIMA1, LIMD2, LIMS1, LINS1, LITAF, LMBR1, LMNA, LMNB1, LNPEP, LONP2, LPAR4, LPCAT1, LPCAT4, LPL, LRIF1, LRP1, LRPAP1, LRR1, LRRC8A, LSM1, LSM10, LSM14B, LSM7, LTBP1, LTBP4, LY6E, LYPLA1, MACIR, MACROD1, MAD1L1, MAD2L1, MAFG, MAGEA1, MAGED2, MAGEH1, MAK16, MAOA, MAP1S, MAP2K2, MAP2K7, MAP3K13, MAP3K14, MAP3K5, MAP3K6, MAP4K1, MAP4K3, MAPK1, MAPK11, MAPK13, MAPK7, MAPK8, MAPK9, MAPT, MARS2, MATN2, MAVS, MBOAT7, MCL1, MCM2, MCM3, MCM7, MCOLN3, MDFI, MDN1, ME3, MED21, MED29, MEGF9, MERTK, MGAT4A, MGST3, MICAL2, MIF, MKI67, MKKS, MMP14, MMP17, MMP2, MMUT, MOGS, MPHOSPH10, MPI, MPZ, MPZL2, MRE11, MRPL27, MRPL46, MRPL55, MRPS2, MRPS34, MSANTD4, MSH2, MSH3, MSMO1, MSN, MT1E, MT1G, MT2A, MTFP1, MTFR1, MTHFD1L, MTHFD2, MTIF3, MTMR4, MTUS1, MXI1, MYB, MYBBP1A, MYBL1, MYC, MYCBP2, MYH10, MYL12B, MYO18A, MYO1E, MYO9B, N4BP1, N4BP2L1, NABP1, NAGLU, NAP1L2, NASP, NBEA, NBL1, NCAPH, NCAPH2, NCBP2, NCK2, NCOA2, NCOA6, NCOR2, NDC80, NDRG1, NDRG2, NDST1, NDUFA13, NDUFA6, NDUFB1, NDUFB2, NDUFB4, NDUFS5, NDUFS8, NDUFV1, NEK2, NENF, NES, NET1, NFASC, NFATC2, NFE2L3, NFIC, NFKB2, NFKBIA, NFKBIE, NFKBIL1, NFKBIZ, NFX1, NGFR, NHERF1, NIM1K, NIN, NKAIN4, NKTR, NLN, NME3, NOAZFP, NOB1, NOCT, NOD2, NOLC1, NOTCH2, NOTCH4, NPHP3, NPM1, NPR2, NQO1, NR1H3, NR3C1, NR4A2, NR4A3, NRCAM, NRGN, NRIP3, NRP2, NSD3, NSF, NT5C, NTS, NUDT21, NUMA1, NUMB, NUP37, NUP85, NUP88, OAF, OAT, OAZ3, OCEL1, OFD1, OGA, OGG1, OPLAH, OPTN, ORC2, OSBP2, P2RX4, P2RX6, P2RX7, P4HA1, P4HB, PA2G4, PABPC4, PAICS, PAIP2B, PALLD, PALM2AKAP2, PAPOLA, PAPSS1, PARD6A, PATZ1, PAX8, PBX2, PCDH20, PCDHB5, PCDHGC4, PCGF5, PCID2, PCK2, PCNP, PCYT1B, PDE7B, PDGFD, PDGFRA, PDIA5, PDLIM7, PDPN, PDSS1, PDSS2, PDXK, PDZD11, PDZRN4, PEBP1, PECR, PER3, PERP, PES1, PEX3, PFKP, PFN1, PGF, PGRMC2, PHB1, PHF5A, PHKG2, PHTF2, PI4KA, PIGA, PIGP, PIGY, PIK3CA, PIK3R1, PIK3R2, PIK3R3, PIK3R4, PIM2, PIP4K2A, PIP4K2C, PLAAT3, PLAAT4, PLCD1, PLCG1, PLEC, PLEKHA2, PLEKHA3, PLP1, PLPBP, PLPP1, PLSCR1, PLXNB1, PLXNB2, PLXNC1, PMAIP1, PNCK, PODXL, POLA1, POLA2, POLD1, POLD2, POLDIP2, POLE2, POLG, POLQ, POLR1D, POLR2A, POLR2D, POLR2F, POLR2H, POLR2I, POLR2L, POLR3K, PON2, PORCN, PPARGC1A, PPAT, PPFIA2, PPFIBP1, PPID, PPIH, PPM1A, PPM1B, PPOX, PPP1CB, PPP1R14B, PPP1R15A, PPP1R16A, PPP1R3B, PPP2CB, PPP2R1A, PPP2R1B, PPP2R5B, PPP3CC, PPP6R1, PRC1, PRDX2, PREP, PREPL, PRIM2, PRKAB2, PRKACA, PRKACB, PRKAR1A, PRKAR1B, PRKAR2A, PRKAR2B, PRKCD, PRKCE, PRKCI, PRKDC, PRMT5, PROM1, PRPF4, PRPF40A, PRRC1, PSMA2, PSMA6, PSMB10, PSMB3, PSMB4, PSMB7, PSMB9, PSMC2, PSMC3, PSMC4, PSMD11, PSMD12, PSMD8, PSMD9, PSME1, PSME2, PSMF1, PTCH1, PTGR1, PTK2, PTK7, PTMA, PTP4A2, PTPN14, PTPN21, PTPRF, PTPRM, PTTG1, PUM1, PURA, PVR, PYCR1, PYGL, QKI, QPRT, RAB11A, RAB11B, RAB11FIP2, RAB11FIP3, RAB13, RAB1A, RAB31, RAB35, RAB3B, RAB3GAP2, RAB4A, RACGAP1, RAD51, RAD51AP1, RAD54L, RAE1, RAF1, RALA, RALGPS2, RANBP1, RAP2C, RARB, RARRES2, RASA1, RASD1, RASGEF1C, RASSF1, RASSF8, RBL2, RBM3, RBM38, RBX1, RCOR1, RECQL4, RECQL5, RELA, RENBP, REPIN1, RERE, RETREG2, RETSAT, REV3L, RFC4, RGS19, RGS2, RGS3, RHOB, RHOBTB3, RHOF, RHOG, RHOQ, RHOT1, RHOU, RIMKLB, RIOK3, RIT1, RMDN3, RNF144B, RNF181, RNPS1, RPA3, RPAP1, RPIA, RPL10A, RPL11, RPL18A, RPL28, RPL30, RPL34, RPL35A, RPL37, RPL37A, RPL39, RPL6, RPL7A, RPLP2, RPP38, RPS10, RPS19, RPS2, RPS27, RPS27A, RPS28, RPS3A, RPS6KA3, RPS6KA4, RPS6KB1, RPTOR, RRAGD, RRM1, RRM2, RSL24D1, RTN4, RTP4, RUNX1, RUNX2, RXRA, RXRB, RYBP, S100A11, S100A4, SAAL1, SAT1, SCAMP1, SCARB1, SCARF2, SCCPDH, SCN9A, SCNN1D, SCPEP1, SCRIB, SDC1, SDC2, SDCBP, SDHAF3, SDHB, SEC16A, SEC22C, SEC61A1, SEC61G, SEC62, SECISBP2L, SEMA3B, SEMA3G, SEMA4A, SEMA6A, SEPHS1, SERAC1, SERPINA5, SERPINB6, SERPINE2, SERPINH1, SERTAD2, SESN1, SETD5, SFXN3, SGK1, SGMS1, SGO1, SH2B3, SH3BGRL, SHC1, SHC3, SHROOM2, SHTN1, SIM2, SIPA1L1, SIRT1, SKIL, SKP2, SLC11A2, SLC12A2, SLC19A3, SLC1A4, SLC1A5, SLC20A1, SLC22A5, SLC25A11, SLC25A15, SLC25A3, SLC25A4, SLC27A2, SLC29A1, SLC2A1, SLC2A4, SLC35A5, SLC35B2, SLC37A1, SLC38A2, SLC39A14, SLC39A8, SLC46A3, SLC67A1, SLC6A8, SLC6A9, SLC7A11, SLPI, SMAD1, SMAD3, SMAD4, SMAD7, SMC2, SMC3, SMC4, SMG5, SMIM3, SMPDL3A, SMPDL3B, SMURF1, SNRPA1, SNRPC, SNU13, SNURF, SOAT1, SOCS2, SOCS5, SOD1, SOD2, SOS1, SPARC, SPG21, SPHK1, SPIN1, SPON2, SPOP, SPPL2A, SPPL2B, SPRED2, SPRYD4, SPTBN1, SPTLC2, SPTY2D1, SQOR, SQSTM1, SRC, SRCAP, SREBF2, SRF, SRGN, SRP19, SRPK3, SRSF6, SS18, SSH1, SSR2, SSR3, SSU72, SSX2IP, ST13, ST3GAL4, ST6GAL1, ST6GALNAC5, STAM2, STAT3, STAU2, STC1, STC2, STEAP1, STEAP3, STK17B, STK3, STK32B, STMN1, STOM, STRADA, STS, STX17, STX1A, SUFU, SUGT1, SUSD6, SV2A, SVIL, SYN3, SYP, SYTL2, TACC1, TACC2, TADA2B, TAF9, TANC1, TAOK2, TAOK3, TAP1, TARBP2, TATDN3, TBC1D16, TBC1D2B, TBC1D5, TBP, TCEA1, TCF12, TCF3, TCF4, TCF7L2, TCIRG1, TCOF1, TCP1, TEF, TENM2, TERF1, TFAP2A, TFCP2L1, TFDP2, TFRC, TGFA, TGFB2, TGFBR1, TGFBR2, THBS1, THEM4, THRA, THY1, TIAM2, TIMM17A, TIMM23, TIMP3, TJP1, TJP2, TK1, TLE4, TM2D2, TM4SF1, TM7SF3, TMED10, TMEM229A, TMEM243, TMEM245, TMEM259, TMEM267, TMEM268, TMEM38B, TMEM64, TMEM97, TNC, TNFAIP3, TNFAIP6, TNFRSF10B, TNFRSF21, TNFSF10, TNFSF12, TNNI3, TNPO1, TNPO2, TNRC6A, TNS1, TNS2, TOB1, TOM1L1, TOMM70, TOP2A, TOP3A, TP53, TP53BP2, TPD52, TPM1, TPM4, TPP2, TRA2B, TRADD, TRAF6, TRAF7, TRAIP, TRIB1, TRIM14, TRIM33, TRIM52, TRIO, TRIP11, TRNP1, TRO, TROAP, TRPC1, TSC1, TSC2, TSC22D1, TSLIG3A, TSPAN8, TSPO, TTC14, TTC39B, TUBA1A, TUBA4A, TUBB, TUBB3, TUG1, TXNDC16, TXNIP, TYMS, UAP1, UBA2, UBA52, UBAC1, UBB, UBE2D1, UBE2D3, UBE2J1, UBE2L3, UBE2N, UBE2V1, UBE3A, UBQLN4, UBR2, UBR4, UGCG, UGP2, UHMK1, ULK1, UQCC1, USP10, USP12, USP13, USP14, USP15, USP28, USP31, USP9X, UTP4, VAMP1, VAMP2, VAMP3, VASH2, VCAN, VCP, VDR, VEZF1, VGLL3, VKORC1, VPS13B, VPS13C, VPS28, VRK1, VTA1, WARS1, WASF2, WDR37, WFDC2, WIPF1, WRN, WSB1, WWC1, WWC2, XK, XPC, XRCC5, XXYLT1, XYLT1, YIPF6, YKT6, YWHAH, ZBTB3, ZBTB7A, ZDHHC17, ZEB1, ZFAND1, ZFX, ZFYVE16, ZFYVE9, ZNF189, ZNF213, ZNF274, ZNF282, ZNF32, ZNF345, ZNF346, ZNF358, ZNF367, ZNF395, ZNF444, ZNF546, ZNF622, ZNF675, ZNF74, ZNF773, ZNF821, ZSCAN21, ZWILCH
